Source: Rummagene, which extracts columns of genes from supplementary tables. Genes are given as human symbols even where the study used another organism, and not in the table's order.

Genes (167): AMBRA1 ARNT ATF4 ATG10 ATG12 ATG16L1 ATG16L2 ATG2B ATG3 ATG4B ATG4C ATG4D ATG5 ATG7 ATG9A ATIC BAG3 BAK1 BAX BCL2 BCL2L1 BECN1 BID BIRC5 BIRC6 BNIP1 BNIP3L CALCOCO2 CAMKK2 CANX CAPN1 CAPN10 CAPN2 CAPNS1 CASP1 CASP3 CASP4 CASP8 CCL2 CCR2 CD46 CDKN1B CDKN2A CFLAR CHMP2B CHMP4B CLN3 CTSB CTSD CX3CL1 CXCR4 DAPK1 DAPK2 DDIT3 DIRAS3 DLC1 DNAJB1 DRAM1 EDEM1 EEF2 EEF2K EGFR EIF2AK2 EIF2AK3 EIF2S1 EIF4EBP1 EIF4G1 ERBB2 ERN1 FADD FAS FKBP1A FOXO3 GAA GABARAP GABARAPL1 GABARAPL2 GAPDH GNAI3 GOPC GRID1 HDAC1 HDAC6 HGS HIF1A HSP90AB1 HSPB8 IKBKB IKBKE ITGA3 ITGA6 ITGB1 ITGB4 KIF5B KLHL24 MAP1LC3B MAP2K7 MAPK1 MAPK3 MAPK8 MAPK8IP1 MAPK9 MBTPS2 MLST8 MTMR14 MTOR MYC NAF1 NBR1 NCKAP1 NFE2L2 NFKB1 NPC1 PARP1 PEA15 PELP1 PEX14 PIK3C3 PIK3R4 PINK1 PPP1R15A PRKAR1A PRKCD PRKN PTK6 RAB11A RAB1A RAB24 RAB33B RAB5A RAB7A RAC1 RACK1 RAF1 RB1 RB1CC1 RELA RGS19 RHEB RPS6KB1 RPTOR SAR1A SH3GLB1 SIRT1 SPHK1 SPNS1 SQSTM1 ST13 STK11 TBK1 TM9SF1 TP53 TSC1 TSC2 TUSC1 ULK1 ULK2 ULK3 USP10 UVRAG VAMP3 VAMP7 VEGFA WDFY3 WIPI1 WIPI2 ZFYVE1
Column: 12859_2021_4123_MOESM1_ESM.xlsx-Sheet1-Table_S1_The_co-expression_resoult_of_autophagy-related_lncRNAs_and_autophagy_genes
Caption: A total of **1**  Additional file 1: Table S1. The co-expression result of autophagy-related lncRNAs and autophagy genes

Paper: PMC8080392
